Paper: PMC7718413
Source: Rummagene, which extracts columns of genes from supplementary tables. Genes are given as human symbols even where the study used another organism, and not in the table's order.

Column: v1.xml-Table_2-Unnamed_2
Genes (13): SLITRK1 ZBBX SCUBE1 CNGB1 CALU CX3CL1 FGD4 KLHL1 ADGRB3 SEPTIN5 S1PR1 ZFPM2 SUGCT
